Source: Rummagene, which extracts columns of genes from supplementary tables. Genes are given as human symbols even where the study used another organism, and not in the table's order.

Genes (42): FFAR4, PDCD4, YWHAG, HSD17B3, NDUFV2, ALOX5, TAS1R1, FSHR, TRPM8, NDUFA8, CXCL12, CNR2, PTGER2, NDUFV3, S1PR1, TLR1, RARB, EP300, NFKB1, CA6, GPR18, GLO1, NDUFS1, NDUFA9, MAPT, PLA2G5, PTPRO, ALOX15, CNR1, NDUFB7, NDUFA11, THRA, CA5A, NDUFA6, THRB, NDUFA5, NDUFV1, NFE2L2, PLA2G4B, PTGFR, CHRND, LTB4R
Column: 41598_2024_60721_MOESM1_ESM.pdf-2-HTR1A

Genes (41): APP, POLL, CCNB2, TRPV1, UBLCP1, LPAR1, NDUFA13, CCNB1, C5AR1, CA2, ADA, CCR1, IKBKG, AR, NDUFAF3, LPAR2, ALOX12, NDUFAF4, CD38, NDUFA12, GPR174, ALOX15, S1PR3, CCNE1, POLK, DHCR7, NDUFAF1, NDUFB11, BTK, SPHK1, POLH, COXFA4L2, CCNB3, S1PR5, NDUFB9, AURKA, CDK2, CDK1, ALOX5, POLM, ACHE
Column: 41598_2024_60721_MOESM1_ESM.pdf-3-NDUFAF2

Genes (42): GRM5, ERCC5, ERBB2, INSR, HTR1A, KDR, GPR88, IGF1R, LIPE, ITK, LTB4R, KIF11, KCNK3, HCK, EPHA3, DHFR, EZH2, IL6ST, HSD17B1, MAPK3, ERN1, HSD11B1, LYPLA2, FEN1, DDR2, FGR, LYPLA1, MAPK10, CX3CR1, ECE1, MAP2K1, GABRA2, FNTB, LYN, CNR2, ESR1, FNTA, DDR1, CFD, ESR2, CNR1, EPHB3
Column: 41598_2024_60721_MOESM1_ESM.pdf-4-CDK5

Genes (41): PDE4D, PPARD, SYK, ROCK1, SLC6A3, SRC, PFKFB3, TTR, PRCP, ROCK2, NR3C1, PIK3CG, TGM2, PIK3CD, PDF, PARP1, PTGFR, SHBG, PIK3R1, PDGFRB, PPARG, WEE1, PIK3CA, PIK3CB, MTOR, PDK1, TYRO3, PDE2A, P2RX3, PDE4B, PIM2, TNKS2, PTGES, PRKDC, TBXAS1, NPY2R, NAMPT, PDE10A, PDGFRA, VHL, WNT3A
Column: 41598_2024_60721_MOESM1_ESM.pdf-5-MDM2

Genes (41): NDUFA2, NDUFS4, NDUFB4, NDUFS8, NDUFB1, NDUFS6, S1PR3, AKR1B10, S1PR5, ALOX15, SLC22A3, NDUFB6, COXFA4, NDUFB5, NDUFB8, NDUFC1, CES1, CDC25B, NDUFS5, NDUFB3, THRB, FAAH, NDUFA1, ALOX5, PTGS1, S1PR2, NDUFS7, SOAT1, NDUFB2, S1PR1, NDUFAB1, NDUFS2, THRA, DUSP3, PLA2G2A, NDUFS3, LTB4R, TLR2, NDUFA3, S1PR4, LYPLA1
Column: 41598_2024_60721_MOESM1_ESM.pdf-6-YES1

Genes (42): CA6, TTR, NFKB1, YWHAG, FSHR, TLR1, DUSP3, NFE2L2, MT-ND4L, NDUFB7, EP300, NDUFV1, APP, CNR2, MT-ND6, ODC1, NDUFA6, GLO1, SHBG, FOS, MT-ND5, CA5A, LYPLA2, MT-ND4, NDUFV2, MT-ND2, CXCL12, ALOX15, NDUFB10, NDUFS1, NDUFC2, NDUFV3, RARB, MAPT, ALOX5, S1PR4, QDPR, NDUFA10, NDUFA8, MT-ND3, GPR18, MT-ND1
Column: 41598_2024_60721_MOESM1_ESM.pdf-7-NDUFA7

Genes (42): NDUFA11, ADORA2B, NDUFAF3, IKBKG, ADAMTS5, CAMK2A, UBLCP1, SPHK1, NDUFAF1, COXFA4L2, ADORA2A, ADAM10, AURKA, S1PR3, ABL1, ADRA1A, ALOX15, AVPR1A, PDCD4, APH1A, NDUFB11, DHCR7, TAS1R1, TRPM8, NDUFA13, ERAP2, TRPV1, ACVR1, BMP1, NDUFA9, ALOX5, APP, ALOX12, APH1B, NDUFB9, TSSK2, NDUFAF2, CA5B, AURKB, NDUFA12, PASK, NDUFAF4
Column: 41598_2024_60721_MOESM1_ESM.pdf-8-NDUFA5

Genes (42): CTSL, HDAC9, HPGDS, CA2, CHEK1, CA13, DPP4, CA1, HDAC7, HTR1A, GSK3A, ESR2, HDAC11, CYP11B1, HSP90AA1, FLT1, GRIN2B, ESR1, FNTB, CNR1, CYP11B2, CCKBR, HDAC5, ICAM1, CAPN1, CA7, ERN1, HDAC2, CYP19A1, FNTA, HDAC3, CA6, GSK3B, HSD11B1, GRIN1, HDAC10, FAAH, BRAF, CDK2, HSD17B2, HSD17B1, CNR2
Column: 41598_2024_60721_MOESM1_ESM.pdf-9-BMP4

Genes (42): MAPK10, MAPKAPK2, SLC29A1, PDK1, MMP14, PDE4D, RPS6KB1, PLK1, SLC27A2, NR3C1, MAP2K1, P2RX3, JAK2, RAF1, RET, PTGFR, PDE4B, PFKFB3, PDE10A, PPARG, NCSTN, PRF1, KCNA5, MTOR, SLC6A2, PLA2G1B, PSEN1, PIK3CG, ITGB2, PSEN2, SPHK1, POLA1, SCD, LYPLA2, LYPLA1, SAE1, PIK3CA, NCOR1, SHBG, SLC6A3, PDGFRB, PSENEN
Column: 41598_2024_60721_MOESM1_ESM.pdf-10-ITGAL

Genes (41): CA14, NDUFA1, FOLH1, TACR3, SLC22A3, NDUFC1, NDUFB1, NDUFB8, WEE1, CA13, NDUFS4, NDUFA2, CA7, NDUFS3, THRB, ALOX5, NDUFAB1, LYPLA1, P2RY10, NDUFB2, TGFBR1, S1PR2, NDUFB4, CA6, STAT6, NDUFB3, TTR, NDUFA7, TBXA2R, NDUFS2, COXFA4, NDUFB6, DUSP3, CDC25B, NDUFS8, NDUFB5, THRA, NDUFA3, NDUFS7, NDUFS6, NDUFS5
Column: 41598_2024_60721_MOESM1_ESM.pdf-11-SPHK2

Genes (42): SHBG, CA5A, CNR2, CA6, FOS, NDUFA6, MT-ND1, PLA2G5, APP, MT-ND4L, NDUFA9, MT-ND5, ALOX5, MAPT, S1PR4, MT-ND4, NFE2L2, NDUFV1, LTB4R, MT-ND2, THRA, NDUFV2, YWHAG, NDUFS1, NDUFV3, EP300, GPR18, QDPR, ALOX15, NDUFA5, TLR1, THRB, NDUFA10, NFKB1, MT-ND3, LYPLA2, NDUFA8, MT-ND6, CXCL12, NDUFB7, NDUFB10, GLO1
Column: 41598_2024_60721_MOESM1_ESM.pdf-12-NDUFC2

Genes (40): NDUFAF4, ACHE, NDUFA11, NDUFAF3, CCNE1, COXFA4L2, UBLCP1, GPR174, CCNH, CCNB2, NDUFAF1, ADA, CCNA2, TAS1R1, TRPM8, ALOX5, TRPV1, CA6, AKT3, NDUFA12, NDUFB9, S1PR3, CA5B, CCNB3, CCNC, CA4, CA2, CCNB1, AR, ALK, SPHK1, ABCC9, IKBKG, LPAR1, DHCR7, NDUFB11, CASP8, CCNA1, NDUFA13, NDUFAF2
Column: 41598_2024_60721_MOESM1_ESM.pdf-13-MMEL1

Genes (39): JAK2, JAK3, ERN1, EPHB4, ECE1, CNR1, CYP19A1, CDK8, CDK2, CXCR2, CNR2, GPR139, IGF1R, CX3CR1, DYRK1A, DUT, CDK5, HTR1A, ESR1, CDK1, ITK, JAK1, CFD, HSD17B1, HSP90AA1, FKBP1A, GYS1, HSD11B1, ERBB2, CHEK1, CDK5R1, CRHR1, CDK7, GSK3A, HDAC3, GAK, HMGCR, GSK3B, CCNT1
Column: 41598_2024_60721_MOESM1_ESM.pdf-14-CCNT1

Genes (41): PIK3C2B, LYPLA1, MAOB, RET, PDPK1, PRKCZ, LIMK1, POLA1, PTPN1, NCOR2, LNPEP, PDF, PARP1, MTOR, KIF11, RPS6KA3, PIM3, LCK, MAPK3, LRRK2, KDR, LYPLA2, PRKDC, PDK1, SLC6A3, PDE10A, PIK3CG, PDE4B, PTGES, MAOA, SHBG, PIM2, MKNK2, NTRK1, MAP2K1, PIK3CA, PDE2A, NR3C1, NOS2, PIK3CB, PPARG
Column: 41598_2024_60721_MOESM1_ESM.pdf-15-KCNJ1

Genes (42): NDUFB3, NDUFC1, SLC22A3, CDC25B, WEE1, FAAH, S1PR5, TUBB1, WNT3A, NDUFB5, PTGFR, NDUFB1, THRB, NDUFA2, ALOX5, NDUFA1, LYPLA1, NDUFS7, NDUFB6, CES1, ALOX15, TNKS2, NDUFS3, NDUFS2, COXFA4, KCNK2, DUSP3, ABCB1, CA6, CA7, THRA, NDUFS5, S1PR2, S1PR1, NDUFAB1, TYK2, MIF, TRPM2, NDUFS8, NDUFS4, AKR1B10, NDUFS6
Column: 41598_2024_60721_MOESM1_ESM.pdf-16-SRC

Genes (42): MT-ND4L, CES1, NDUFA7, MT-ND4, NDUFB2, THRA, ALOX12, THRB, FOS, FABP3, TNFRSF1A, NFKB1, APP, JUN, RARB, ODC1, NDUFB8, NDUFA10, FSHR, NDUFC2, DRD1, LYPLA2, TOP2A, CA6, ALOX15, MT-ND3, NDUFB4, SHBG, NDUFB10, NDUFB7, TTR, ACHE, BCHE, CNR1, MT-ND1, ALOX5, MAPT, MT-ND5, MT-ND6, NDUFV2, MT-ND2, QDPR
Column: 41598_2024_60721_MOESM1_ESM.pdf-17-NDUFA3

Genes (42): NDUFA13, NFE2L2, NDUFAF4, NDUFA8, CXCL12, NDUFA6, LPAR3, CNR2, NDUFAF2, GPR18, NDUFA11, GLO1, POLK, HSD17B3, NDUFA9, DHCR7, COXFA4L2, FFAR4, LPAR2, EP300, OXER1, NDUFV3, LTB4R, EBPL, PLA2G5, TRPM8, NDUFA5, PTPRO, MDH1, PAFAH1B2, NDUFV1, NDUFAF3, YWHAG, LPAR1, DUSP3, TUBB1, TLR1, CA5A, NDUFB11, PTPN7, NDUFA12, TRPV1
Column: 41598_2024_60721_MOESM1_ESM.pdf-18-NDUFS1

Genes (42): GPBAR1, CYP17A1, FGFR1, ERN1, CLK1, ALK, AKR1B1, ABL1, BRAF, NDUFB9, ANPEP, GRM2, CYP2C19, GRIA1, CLK2, ALDH2, CDK5, CDK4, IKBKG, CHRNA7, CDK2, CLK4, NDUFAF1, ADAM17, ADRA1D, CA5B, ESR1, CDK1, DYRK1A, AR, EPHX2, HDAC11, ELANE, CYP3A4, AKR1B10, ALOX5, CDK5R1, DYRK1B, HCK, CHEK1, HDAC10, CLK3
Column: 41598_2024_60721_MOESM1_ESM.pdf-19-POLH

Genes (41): PDK1, PDGFRA, NOX4, HDAC5, MMP7, PCNA, PDGFRB, PIK3CB, MMP14, MIF, PIK3CA, PARP1, MMP13, PDE5A, MAPK14, MMP16, NOX1, KDR, LTA4H, MMP8, JAK3, KDM4C, HTR1A, PDE2A, KDM4A, PBRM1, LIPE, PDE3B, LPL, HSD17B1, MMP3, PDE3A, NCOR2, MMP12, MMP9, MPEG1, PI4KB, MME, HRH4, LIPC, MTOR
Column: 41598_2024_60721_MOESM1_ESM.pdf-20-HDAC3

Genes (40): HTR5A, DNMT1, NR2F2, GALR3, CNR2, TRPM8, VCP, WEE1, FAAH, ABCG2, SRC, UBA2, PRKCA, ALOX5, PRKDC, SMARCA4, CA7, CA6, PRKCZ, SMARCA2, DUSP3, CA13, ROCK2, RORC, ACHE, PIM1, PIK3CG, PTK2, PLK1, SLC1A3, CA14, ALOX15, CNR1, PRF1, SREBF2, CA4, SLC27A4, PLA2G7, TTR, CTDSP1
Column: 41598_2024_60721_MOESM1_ESM.pdf-21-PIK3CD

Genes (41): NDUFA7, NDUFAB1, NDUFB5, S1PR2, NDUFB4, NDUFA3, THRB, NDUFS6, NDUFB8, LYPLA1, NDUFB2, COXFA4, NDUFS8, NDUFA2, HDAC6, NDUFS3, NDUFC1, PTGFR, NDUFS4, RORA, S1PR1, CDC25B, NDUFB6, P2RY10, NDUFS5, SLC22A3, NOS2, NDUFS7, LTB4R, NDUFB1, NDUFS2, S1PR4, S1PR5, MIF, NDUFA1, PTPN1, CES1, NDUFB3, PTGER2, RIPK2, THRA
Column: 41598_2024_60721_MOESM1_ESM.pdf-22-GPR35

Genes (42): NFKB1, CNR1, MT-ND6, THRA, S1PR4, APP, NDUFB7, NDUFV1, CXCL12, ALOX5, CNR2, RARB, NDUFS1, PTGER2, FSHR, LYPLA2, MAPT, NDUFA6, MT-ND3, NDUFA10, CA6, THRB, ALOX15, S1PR1, NDUFA8, MT-ND2, MT-ND1, MT-ND4, NDUFB10, MT-ND4L, PLA2G5, MT-ND5, HSD17B3, PLA2G4B, YWHAG, CA5A, HTR1A, FOS, SHBG, NDUFV2, NDUFV3, PTGFR
Column: 41598_2024_60721_MOESM1_ESM.pdf-23-NDUFC2

Genes (42): NDUFA5, GPR18, UBLCP1, DHCR7, ALOX5, POLH, POLM, NDUFA11, EP300, S1PR5, NDUFAF3, TLR1, LPAR2, NDUFB11, COXFA4L2, TRPM8, NDUFAF4, NDUFA9, PTPRO, GPR174, NDUFAF2, SPHK1, S1PR3, POLL, TRPV1, AR, NDUFB9, FFAR4, NDUFAF1, ADORA2A, CHRND, LPAR1, ALOX12, LTB4R, NDUFA12, NDUFA13, NFE2L2, TAS1R1, PDCD4, ACHE, IKBKG, POLK
Column: 41598_2024_60721_MOESM1_ESM.pdf-24-GLO1

Genes (40): CYP51A1, ERCC5, IL6ST, CCNB3, HSD11B1, HTR1A, CA4, ERBB2, CDK1, CA2, ELOC, AURKA, CDK8, DUT, ECE1, CDK2, INSR, ELOB, CALCRL, CCNB1, CCNB2, IGF1R, CDK5R1, HSD17B1, BRD4, CHEK1, FEN1, FAP, HSP90AA1, CFD, CDK5, CNR1, ESR1, AURKB, ESR2, CTSD, CCR1, CYP19A1, ERN1, CNR2
Column: 41598_2024_60721_MOESM1_ESM.pdf-25-ATR

Genes (41): PIK3C2B, PARP1, MAP2K1, LIMK1, PER2, KIF11, NR1I2, PREP, NR3C1, MAPK10, LYPLA2, PDF, KCNK3, PIK3CA, PTGFR, PRCP, MAOA, PIK3CD, NAMPT, LYPLA1, MTOR, JAK1, JAK3, MAPK3, PRKDC, PTGES, KCNJ1, PDE3A, JAK2, PDK1, POLA1, PIK3R1, MAOB, PDE10A, MDM2, PPARG, PDE4B, KDR, PIK3CG, PIK3CB, PDE2A
Column: 41598_2024_60721_MOESM1_ESM.pdf-26-ITK

Genes (40): NDUFS8, SHBG, CES1, THRA, TXK, PTGS1, COXFA4, TYRO3, NDUFA1, WEE1, TYK2, ROCK2, YES1, NDUFAB1, S1PR5, S1PR3, DUSP3, SLC6A2, CDC25B, S1PR2, ROCK1, ALOX5, SYK, FAAH, PLA2G2A, S1PR1, WNT3A, LTB4R, VHL, SPTLC1, NOS2, ALOX15, PTGFR, SOAT1, S1PR4, SLC6A3, SLC33A1, SRC, CES2, THRB
Column: 41598_2024_60721_MOESM1_ESM.pdf-27-RET

Genes (42): NDUFC2, NDUFA2, NDUFS4, AKR1B10, HMGCR, NDUFB4, LYPLA1, FOS, S1PR2, MT-ND4, NDUFA7, MT-ND3, SLC22A3, KCNK2, JUN, NDUFS5, NDUFB8, APP, NDUFS2, LYPLA2, NDUFB5, TRPM2, MT-ND4L, NDUFS6, PLA2G10, NDUFA3, NDUFB2, NDUFB1, S1PR4, NDUFB3, NDUFS7, MT-ND1, MT-ND2, NDUFC1, SHBG, NDUFA10, NDUFB6, NDUFB10, TTR, NDUFS3, MT-ND6, MT-ND5
Column: 41598_2024_60721_MOESM1_ESM.pdf-28-SPTLC2

Genes (42): EPHX2, THRB, HTR1A, LPAR6, ALOX15, ALOX5, DUSP3, MAPT, NDUFB7, NDUFV1, CNR2, NDUFV3, THRA, HSD17B3, CBS, CES1, NDUFV2, POLA1, FSHR, QDPR, RARB, S1PR1, YWHAG, ODC1, CNR1, MDH1, CA5A, PTPN7, BCHE, NDUFS1, PLA2G5, NFKB1, POLB, TOP2A, ALOX12, PLA2G4B, TNFRSF1A, ACHE, CXCL12, CA6, NDUFA6, NDUFA8
Column: 41598_2024_60721_MOESM1_ESM.pdf-29-FABP3

Genes (42): OXER1, NDUFA12, DAGLA, IKBKG, LPAR1, POLK, SPHK1, LTB4R, EP300, LPAR2, UBLCP1, FFAR4, GLO1, NDUFA5, COXFA4L2, GPR18, S1PR3, ENPP2, TLR1, LPAR4, NDUFA13, NDUFAF4, PTPRO, LPAR3, NDUFB9, NDUFA9, POLH, TUBB1, ADAM17, NDUFA11, TRPM8, DHCR7, ABL1, TRPV1, NDUFAF1, NFE2L2, S1PR5, NDUFAF2, NDUFAF3, NDUFB11, FUT7, CA5B
Column: 41598_2024_60721_MOESM1_ESM.pdf-30-PAFAH1B2

Genes (41): ALOX5, DYRK1A, CCNA1, CCNB2, ADORA2A, DHFR, ALK, ELANE, CCNE2, BMP1, CCNB1, CCNE1, EPHX2, CCNB3, EGLN1, CCND1, ESR1, ALPL, AURKA, DRD4, ALOX15, AKR1B1, AR, CHRNA4, CDK2, CRHR1, ADORA2B, CDC25A, CDK1, CPT1A, ERN1, BRAF, CTSS, ERBB2, CCNA2, FAAH, CDK5, CDK5R1, CDK4, AKR1B10, CHRNB2
Column: 41598_2024_60721_MOESM1_ESM.pdf-31-ADORA1

Genes (42): PARP1, PDE3B, HDAC10, LTA4H, PDE3A, PDE5A, KDM4A, MMP3, FNTB, HTR1A, FNTA, HDAC11, MMP12, LDHA, MMP8, PCNA, KDM4C, NR3C1, HTR6, NR1D1, PDE7A, HDAC3, MMP7, MELK, HSD17B1, MIF, NOX4, NCOR2, MPEG1, GRM2, PDE2A, MAPK3, NOX1, MGLL, LIPG, HRH4, NEK1, MTOR, MAPK14, MMP13, KDR, MMP9
Column: 41598_2024_60721_MOESM1_ESM.pdf-32-FGFR1

Genes (39): PIK3CA, CYP2C19, PTK2, CA4, FAAH, PDGFRB, PIK3CG, PLK1, PDK1, ROCK1, NR2F2, PLA2G4A, VCP, TRPV1, CA14, SRC, SCD, ACHE, PSMB8, CA6, DUSP3, WEE1, RELA, CA7, SREBF2, ALOX15, ABCG2, ALOX5, CNR1, TGFBR1, ROCK2, RAF1, CYP1A2, PFKFB3, TRPM8, PLEC, PIK3CD, CNR2, PIM1
Column: 41598_2024_60721_MOESM1_ESM.pdf-33-PDGFRA

Genes (39): THRA, ADRA1D, AR, RIPK2, MGLL, ADRA2C, MIF, CA2, ACHE, CHRM5, ADRA2A, CA4, PTPN1, CDC25B, S1PR3, FLT4, THRB, S1PR1, CHRM2, S1PR2, SOAT1, ADRA1A, CHRM3, CA12, CES1, CHRM1, CDC25A, NOS2, APH1B, CA1, CA9, LTB4R, APH1A, CES2, S1PR5, ADRA2B, CHRM4, S1PR4, ADRA1B
Column: 41598_2024_60721_MOESM1_ESM.pdf-34-GALR3

Genes (42): GPBAR1, NCSTN, PRKCQ, NR1I3, PRKCH, NR1H2, PSEN2, OPRM1, PRKCG, CPT1A, DNM1, HSD17B3, CTSK, CTSB, POLA1, NR1H3, PAM, PRKCA, HSD11B1, OPRK1, CYP51A1, PTPN1, SHBG, NR1H4, GBA1, NLRP3, SIRT2, CYP19A1, PSENEN, ESR2, CTSL, PPM1B, PRKCE, SHH, FAAH, PSEN1, PPP1CC, HIF1A, NPC1L1, HMGCR, ESR1, HSP90AA1
Column: 41598_2024_60721_MOESM1_ESM.pdf-35-CNR1

Genes (36): CA4, CA12, AR, CA13, CHRFAM7A, ADRA2C, ACHE, TRPM8, CA7, CA14, CNR1, HTR5A, AHR, BCL2A1, CA6, ALOX15, CA9, CNR2, HTR2A, CYP19A1, HSD11B1, CYP1A2, UGT2B7, ADRA2A, ADRA2B, HTR1E, VDR, CES2, NR2F2, MAOB, ALPL, HTR2C, ALOX5, MAOA, CA5B, CA5A
Column: 41598_2024_60721_MOESM1_ESM.pdf-36-SQLE

Genes (36): DUSP3, HDAC4, APOBEC3G, CHRM4, CHRM3, RIPK2, ESR1, PLIN1, PTGS1, MGLL, PNMT, ESR2, CES1, FDPS, CHRM5, CHRM2, DPP4, NOS1, CHRNA7, DRD5, NOS3, HRH4, APOBEC3A, CHRM1, PGR, DPP7, RORA, CDC25B, PTGS2, SIGMAR1, MIF, GPR35, PLIN5, NOS2, CHRNA4, LIPE
Column: 41598_2024_60721_MOESM1_ESM.pdf-37-DRD1

Genes (39): TLR2, GGPS1, S1PR2, S1PR4, SIGMAR1, ADH1A, STS, S1PR5, RAD52, RELA, PAM, ADH1C, HSD17B3, NAAA, SLC22A2, ADH1B, CES2, ADH7, GNAI1, GBA1, SLC6A3, GNAO1, PLA2G1B, TLR9, SLC6A2, EPHX1, GLB1, SLC6A4, PLA2G2A, CES1, CYP17A1, SLC22A1, FABP3, FAAH, GNAI3, RARB, PLA2G5, FDPS, LAP3
Column: 41598_2024_60721_MOESM1_ESM.pdf-38-SIGMAR1

Genes (41): CCNB3, CCNB2, CA2, SLC22A8, CHRNB4, CCNB1, SPHK1, AURKA, ADA, CA5A, CCR5, EPHX1, APH1B, CA1, EGFR, ATG4B, GBA2, CYP19A1, COMT, EPHX2, ESR1, CA4, SLC22A6, CYP11B2, CHRNA3, APH1A, EDNRA, CYP17A1, BACE1, DPP4, BRS3, CDK1, LPAR3, AR, CDC25B, CYP11B1, BRD4, CNR2, CNR1, CDC25A, LPAR2
Column: 41598_2024_60721_MOESM1_ESM.pdf-39-DNM1

Genes (41): MAPK14, HSD17B2, GABRB3, FABP2, FABP5, FABP3, JAK3, JAK2, GLUL, NR3C2, PER2, GABRB2, KCNH2, GPBAR1, NR1H4, ICMT, GSK3B, PIM1, KCNA3, IDO1, HSD11B1, GRM5, NOS1, PGR, FAAH, GABRA5, NCSTN, NPC1L1, JAK1, GABRA2, GABRG2, PIM3, G6PD, NR1I3, FABP4, HLCS, HMGCR, NR3C1, POLA1, FFAR1, GCGR
Column: 41598_2024_60721_MOESM1_ESM.pdf-40-ESR2

Genes (41): PPARD, SLC6A4, PRKCG, UGT2B7, PRKCD, PRKCA, SIGMAR1, PTGS2, RPS6KA5, PSEN2, TRPA1, PTGS1, PSENEN, SHH, SPHK1, HTR5A, PRKCH, ACHE, RASGRP1, HTR3A, THRB, HTR2C, HTR1E, SLC6A2, PRKCE, PRKCQ, ADRA2B, PRKCB, SLC6A3, PRKDC, SLC22A6, PSEN1, SERPINA6, TRPM8, PYGL, TYK2, SHBG, ALPL, VDR, TRPV1, TGFBR1
Column: 41598_2024_60721_MOESM1_ESM.pdf-41-PPARA

Genes (38): CA5A, MAOB, DRD1, CA9, CNR2, APOBEC3A, CA5B, CSNK2A1, CA2, APOBEC3G, GRIA2, AR, MAOA, CA1, CA4, EPHX2, CES2, CYP19A1, FAAH, FDPS, DUSP3, FOLH1, CA6, CNR1, BCL2A1, NR2F2, CA13, GPR35, CA12, AHR, APP, DRD5, CYP1A2, ALOX5, CASP9, CA14, GALR3, CA7
Column: 41598_2024_60721_MOESM1_ESM.pdf-42-ADRA2C

Genes (36): PNP, S1PR4, GRM2, CHRM5, S1PR3, SIRT2, CHRM4, RORA, PTGS2, MGLL, NOS2, CHRNA4, NR2E3, HDAC4, NOS1, PTGES, LTB4R, NOS3, PNMT, RIPK2, CES1, CHRM2, SIGMAR1, CDC25B, PTGS1, CHRM1, PLA2G2A, HCAR2, ICMT, S1PR1, SLC6A3, S1PR2, SLC6A2, MIF, CHRM3, PLA2G1B
Column: 41598_2024_60721_MOESM1_ESM.pdf-43-HRH3

Genes (41): CYP17A1, LPAR6, SLC22A6, THRB, EPHX2, GNAI3, PAM, ADH1C, S1PR4, CES2, GGPS1, PAFAH1B2, LPAR4, SLC22A1, GNAO1, CES1, PLA2G5, PLA2G2C, SLC22A2, DNM1, GPR18, ADH1A, ADH7, TLR9, GNAI1, S1PR2, RELA, SOAT1, EPHX1, LPAR1, TAAR1, S1PR3, MGLL, ADH1B, FDPS, LPAR3, FAAH, FABP3, SLC22A8, LPAR2, MPEG1
Column: 41598_2024_60721_MOESM1_ESM.pdf-44-S1PR5

Genes (42): ADH1B, CCR2, ALOX5, EPAS1, ALDH1A1, CDK4, CCND1, ACHE, DYRK2, CYP2C19, EPHX1, ASAH1, ADH1C, CES1, CDC25B, ADH7, DBF4, CETP, CEL, EGFR, CDC7, AURKB, CA1, AKR1B1, CA2, CYP19A1, ALOX12, CYP17A1, CHRM3, CNR2, EPHX2, CHRM1, CA4, CCR5, ALOX15, CES2, ESR1, CDK1, ADH1A, AR, ADH4, CHRM2
Column: 41598_2024_60721_MOESM1_ESM.pdf-45-ABL1

Genes (42): FABP4, NR3C1, JAK2, NR1I3, HSPA1A, POLB, NAAA, HSD11B1, FFAR1, GPBAR1, KIF11, MAOA, NQO2, HASPIN, PAOX, HSP90AA1, ICAM1, GABBR1, MAOB, IKBKB, GABRA2, FABP5, JAK1, FABP2, MTNR1B, PIM2, HLCS, PIM3, NOTUM, FABP3, PIM1, GABRB2, GABRG2, NR1H4, NR4A1, MTNR1A, GRM1, NR3C2, PGR, GSK3B, PARP2, NPC1L1
Column: 41598_2024_60721_MOESM1_ESM.pdf-46-ESR2

Genes (39): CA2, ALPL, CA5A, SRD5A1, CA14, PTPN2, CA5B, CA12, TBXAS1, ALOX5, CA7, TYMP, SLC22A6, SPHK2, ROCK2, ADRA2B, TRPA1, CNR2, CA6, VDR, TTR, ADRA2C, CYP19A1, HTR1E, ACHE, TDP2, PPARD, PTK2B, CA13, PTPRF, ANPEP, CA4, PTPRC, MAOB, SRD5A2, CA9, CNR1, MAOA, SELE
Column: 41598_2024_60721_MOESM1_ESM.pdf-47-PPARA

Genes (36): FAAH, PTGS2, CES2, CASP9, FDPS, NOS3, CYP1A2, CHRM2, HDAC4, NOS1, GRM2, ATP4A, DUSP3, PTGS1, GALR3, NR2F2, PLA2G2A, MIF, GPR35, CES1, APOBEC3A, CHRM4, CHRM5, MGLL, DRD5, HRH2, CTSK, PLIN1, NOS2, CHRM3, CDC25B, APOBEC3G, FOLH1, PLIN5, CHRM1, PLA2G1B
Column: 41598_2024_60721_MOESM1_ESM.pdf-48-CSNK2A1

Genes (38): PTGS1, METAP2, RIPK2, CYP2D6, SOAT1, S1PR2, CASP9, CA6, NR2F2, DUSP3, APOBEC3G, NOS2, CHRM4, BCL2A1, RORA, SLC6A3, MIF, S1PR1, TLR9, CES1, CYP19A1, HTR1E, SIGMAR1, ALOX5, SLC6A2, APOBEC3A, S1PR3, ALOX15, S1PR5, MSR1, CES2, ADRA2C, CDC25B, ICMT, GPR35, CA12, S1PR4, PLA2G1B
Column: 41598_2024_60721_MOESM1_ESM.pdf-49-PTGS2

Genes (42): AKR1B10, DRD2, RELA, CDC25A, CA1, ACP3, DHODH, CA4, ALOX5, BRD2, TLR9, SHBG, CYP17A1, CHRND, BRD3, ADRA2C, CYP19A1, CHRM4, CACNA1H, EIF2AK1, CLK4, CDC25B, CYP51A1, CHRNG, AR, ESR1, S1PR2, ADRA1A, ADORA2B, CACNA1B, CYP11B1, BCHE, CA2, CHRM1, TAAR1, CHRNB1, CHRM3, FABP2, ESR2, CYP11B2, DPP4, BRD4
Column: 41598_2024_60721_MOESM1_ESM.pdf-50-SLC6A4

Genes (42): NR1H4, MMP13, P2RX7, GPBAR1, PABPC1, IDO1, NR1H3, FABP4, POLA1, LRRK2, NPC1L1, JAK2, NR3C1, GABBR1, KCNA5, NR4A1, LTA4H, JAK1, HTR2C, MTNR1B, ICMT, FFAR1, NR1I3, GABRB2, HMOX1, PGR, LIPA, HSD11B1, OPRD1, G6PD, GABRG2, NR3C2, HSD17B2, NQO2, IMPDH2, FABP5, OPRK1, MTNR1A, MAPK8, OPRM1, GABRA2, HSD17B3
Column: 41598_2024_60721_MOESM1_ESM.pdf-51-FABP3

Genes (38): UTS2R, PTGER2, HTR1E, ADRA2C, SLC18A3, SPHK1, AR, SIGMAR1, STK3, SLC6A3, PPARD, PRMT3, PTGS2, TYMS, SRD5A2, SERPINA6, PTAFR, HTR5A, VDR, SCN9A, ADRA2B, UGT2B7, TTK, SCN5A, TRPM8, PPARA, SHBG, TRPV1, ALOX15, CYP19A1, PTGFR, ACHE, STK26, AHR, TRPV3, MAOA, TNKS2, SHH
Column: 41598_2024_60721_MOESM1_ESM.pdf-52-POLB

Genes (38): MIF, CNR1, LIPE, CA5A, DRD5, CES1, DRD1, HSD11B2, CA7, CA14, CA5B, DPP8, NR2F2, CYP2C19, CA2, APOBEC3G, GPBAR1, EPHX2, CA6, APOBEC3A, DUSP3, CHRFAM7A, CES2, DPP7, ESR1, DPP9, ESR2, CA9, CYP1A2, FDPS, GPR35, CNR2, CA4, DPP4, DNMT1, HSD11B1, CA12, CA1
Column: 41598_2024_60721_MOESM1_ESM.pdf-53-BCL2A1

Genes (32): PLIN5, ACHE, CHRNA7, CDC25B, RARB, PNMT, NOS1, NOS3, CHRNA4, S1PR2, RIPK2, CHRM4, RORA, TRPM2, ADH1A, TLR9, SIGMAR1, PTGS1, CYP17A1, NOS2, SLC6A3, CHRM3, SLC6A2, TAS2R31, PTGS2, STS, RARG, CPB2, S1PR5, CHRM2, CHRM1, RARA
Column: 41598_2024_60721_MOESM1_ESM.pdf-54-MGLL

Genes (40): ADRA1D, CA2, CTSS, ALDH1A1, ADRA2C, CA1, EGFR, CTSK, CHRNB2, FNTA, CDC25A, CES1, F2, CYP2A6, CHRNA4, DHFR, CYP19A1, ADRA1B, ADRA1A, CTRC, CCR5, CTSV, ALDH3A1, GABRA1, CYP11B1, CHRNA3, FLT3, CTRB1, DRD4, ADRA2B, CYP11B2, CEL, ADRA2A, EPHX1, ELANE, CDK9, CHRNB4, ADORA2A, CTSC, ALDH2
Column: 41598_2024_60721_MOESM1_ESM.pdf-55-ADORA1

Genes (37): HMGCR, NOS3, MCHR1, MET, HSD17B3, PABPC1, GABRG2, GABRA3, LIPE, IDO1, MAPK14, GRM5, GSK3B, MAOB, KCNN2, GABRB3, LRRK2, IDH1, KCNK2, HTR1A, KCNH2, PARP1, GRM4, GABRB2, PDE10A, P2RX7, NUDT1, GABRA5, NOS1, LCK, NR1I2, HMOX1, HTT, MPO, HSD11B1, KCNN3, KCNN1
Column: 41598_2024_60721_MOESM1_ESM.pdf-56-GABRA2

Genes (39): STAT3, SHH, EPHX2, PIK3R1, QPCT, TRPA1, ADRA2C, PTPN1, HTR1E, AR, UGT2B7, PTGS1, PIK3CD, ALOX15, TLR8, TGFBR1, SLC6A2, ACHE, VDR, ADRA2B, PLA2G6, TRPM8, AHR, CYP19A1, TYMS, POLA1, TNKS2, SRD5A2, CNR2, PRKCA, XPO1, BCL2A1, TAAR1, PRSS1, CA12, TBXAS1, CA1, PRKDC, CA14
Column: 41598_2024_60721_MOESM1_ESM.pdf-57-PGGT1B

Genes (36): GPR35, MGLL, PTGS1, CHRM5, PTGS2, HSD11B2, CA6, CHRNA7, CHRNA4, APOBEC3G, DRD1, CDC25B, CHRM4, CHRM1, APOBEC3A, NR2F2, CA9, RIPK2, NOS1, CTDSP1, CA4, CHRM2, NOS3, DNMT1, CHRM3, HSD11B1, RORA, CA7, CES2, CES1, CYP2C19, CHRFAM7A, NOS2, MIF, CA5B, CA5A
Column: 41598_2024_60721_MOESM1_ESM.pdf-58-CA2

Genes (41): RORC, HSD11B1, NPC1L1, TLR9, CYP51A1, CDC25B, ACHE, STS, PTGES, NR1H3, CDC25A, CYP17A1, TRPV1, SLC6A2, ESR2, AR, CHRM2, SLC6A3, CTSD, SAE1, RARB, PTPN1, POLB, HMGCR, SLC5A7, PPARA, SLC6A4, SREBF2, FAAH, NR1H4, SHBG, RARG, S1PR2, CYP2C19, CYP19A1, AKR1B10, CNR2, ESR1, NR1I3, PTGS1, SIGMAR1
Column: 41598_2024_60721_MOESM1_ESM.pdf-59-RARA

Genes (37): ACHE, ADRA2C, APOBEC3G, CHRFAM7A, CYP19A1, CA5A, HTR1E, CA5B, NR3C1, CA7, SRD5A1, ESR2, UGT2B7, DRD5, HTR5A, ALOX15, NR2F2, CYP1A2, CASP9, GPR35, AR, ADRA2B, BCL2A1, CES2, HTR2C, HSD11B1, AHR, DRD1, HTR2A, CA4, ADRA2A, HRH4, APOBEC3A, ALPL, SRD5A2, GRIA2, CA6
Column: 41598_2024_60721_MOESM1_ESM.pdf-60-UBA2

Genes (34): MGLL, SQLE, NOS1, SLC6A2, CHRNA4, RELA, CHRM3, TLR9, MIF, HSD17B3, RIPK2, LSS, CHRNA7, CHRM1, NOS2, PGR, PNMT, CHRM5, FNTA, CHRM4, RARG, SLC6A4, NOS3, S1PR2, RARB, SLC6A3, GRM2, PTGS1, SIGMAR1, FNTB, CHRM2, RARA, GGPS1, CYP17A1
Column: 41598_2024_60721_MOESM1_ESM.pdf-61-CES1

Genes (42): CA5B, CA14, CYP11B2, ADH1C, ADH4, CDC25A, CENPE, APH1B, CEL, CHRM2, CA7, CYP19A1, CHRM3, CA3, CYP2A6, AOC3, CYP2C19, ADH7, CA13, CHRNA4, ACHE, CDK4, CHRNB2, CTSK, CHRM4, CA1, CHRM5, AKT1, CA9, CA12, ADH1A, CYP11B1, CA2, ALDH1A1, DBF4, CCND1, CHRM1, CNR1, ADH1B, DRD1, APH1A, CDC7
Column: 41598_2024_60721_MOESM1_ESM.pdf-62-ABCG2

Genes (42): JAK2, GLI1, HTR2C, NQO2, MAOB, NOTUM, IKBKB, HMOX1, F13A1, P2RX7, MGLL, MPO, ESR2, NCSTN, GSK3B, DRD4, GABRB2, MAOA, FABP4, JAK1, NAAA, MTNR1A, HLCS, IMPDH2, HSPA1A, GABRG2, ESR1, EPHX1, NR4A1, GABRA1, MCL1, GSR, ICAM1, HASPIN, DYRK2, GLI2, GRM5, EPHX2, FABP3, PABPC1, LIPE, MTNR1B
Column: 41598_2024_60721_MOESM1_ESM.pdf-63-DRD2

Genes (40): ALOX5, PPARG, PTK2B, PTGS1, CA1, MAOB, CA14, PTPRC, CA13, TGM2, CA4, SRD5A1, ADRA2B, PARP2, BCL2A1, TPO, CA2, SIRT2, HTR1E, PSEN2, ALOX15, PGR, MAOA, PTGS2, AKR1B1, TRPA1, CA12, PDE4D, TTR, ACHE, ADRA2C, TERT, SELE, TYMP, PSMB5, PSENEN, PTPN2, HTR2C, PTPRF, PSEN1
Column: 41598_2024_60721_MOESM1_ESM.pdf-64-PARP1

Genes (38): CA7, PLIN1, CHRM3, SIGMAR1, NOS2, PLIN5, HRH2, CDC25B, FOLH1, APOBEC3A, CASP9, CHRM1, NOS1, APOBEC3G, DUSP3, CHRM2, PTGS1, MGLL, FDPS, CHRM4, CES1, MIF, RIPK2, CHRM5, NOS3, CA9, RORA, CES2, CHRNA4, HDAC4, PTGS2, CTDSP1, CA6, DRD5, RXRB, GPR35, CA5B, DNMT1
Column: 41598_2024_60721_MOESM1_ESM.pdf-65-CA5A

Genes (41): RELA, FNTA, NR2F2, NOS1, ALOX15, HDAC4, NOS3, CA6, GGPS1, CA4, FNTB, LSS, FDPS, ACHE, GPR35, CASP9, APOBEC3A, CHRM4, CA5B, PLIN1, CA7, CES1, CDC25B, DNMT1, SQLE, ADRA2C, CA12, DUSP3, PLA2G1B, TLR9, ALPL, CA9, RORA, ALOX5, APOBEC3G, BCL2A1, NOS2, CES2, MGLL, CHRM1, CHRM2
Column: 41598_2024_60721_MOESM1_ESM.pdf-66-S1PR2

Genes (42): BACE1, ADORA2A, CDC25A, ESR2, TDP1, CES1, CD81, RELA, CTSD, CNR1, AKR1B10, CYP17A1, CXCR3, AR, CYP19A1, CYP51A1, ADRA2B, ACP1, CES2, FABP5, FFAR1, ADORA1, CNR2, PTGS2, FABP4, FABP3, TLR9, CYP2C19, FNTB, ACHE, FABP1, BCHE, S1PR2, CHRM2, FAAH, RIPK2, FNTA, CCR5, ESR1, ALOX5, ADORA3, CDC25B
Column: 41598_2024_60721_MOESM1_ESM.pdf-67-PTGS1

Genes (42): NR3C2, POLB, LSS, PTGER2, NR3C1, PPARG, NR1I3, HSD17B3, PLA2G4A, MAPK14, NOS2, PTPN11, NR1I2, PDE4D, PGR, HSD11B2, MAPK3, PRKCH, PTPN1, PREP, PTGER1, PTPN6, HTR2B, HSD11B1, RORA, RBP4, PPARD, MAPK1, PPARA, NR1H3, NR1H2, RARB, NPC1L1, HMGCR, PTPN2, PTPRF, PLA2G1B, PTGS1, RORB, RARA, RARG, PTGES
Column: 41598_2024_60721_MOESM1_ESM.pdf-68-G6PD

Paper: PMC11130167 (part 1 of 4)
